Gene lists read by software from the paper's tables and supplementary files (Rummagene). Names were converted to human gene symbols, whatever the organism studied; row order is not kept.

Genes (32): ACSL6, AGMAT, ARHGEF4, AXIN2, BRI3BP, CCNA2, CDH1, CEBPA, CXADR, DLG4, EPHB2, EREG, FMO2, KCNE3, KCTD7, KPNA2, MAD2L1, MAP3K12, MAP7, NEBL, PALM, PNP, PPA1, PROX1, RAB15, RIMKLB, SLC12A2, SOX9, TCF7L1, TUB, UCHL1, WTIP
Column: medi-101-e30681.nxml--Gene_ID; medi-101-e30681.nxml--Gene_symbol
Caption: We randomly divided the 4**2**  Multivariate Cox proportional hazard regression analysis of 32 genesTCF7L1RIMKLBUCHL1NEBLEPHB2CDH1EREGKCNE3CXADRKCTD7KPNA2AGMATWTIPTUBMAP3K12PALMDLG4SLC12A2AXIN2MAP7BRI3BPCCNA2MAD2L1ACSL6ARHGEF4CEBPAFMO2PROX1PNPPPA1SOX9RAB15

Paper: PMC9524933
